Paper: PMC12665062
Source: Rummagene, which extracts columns of genes from supplementary tables. Genes are given as human symbols even where the study used another organism, and not in the table's order.

Column: HEX-28-e70507-s001.docx-1-Participant_ID
Genes (8): SP8, SP2, SP3, SP1, SP6, SP5, SP7, SP4
